Paper: PMC12575339
Gene lists read by software from the paper's tables and supplementary files (Rummagene). Names were converted to human gene symbols, whatever the organism studied; row order is not kept.

Column: Table2.xlsx-ISAV_24hr-Gene_name_human
Genes (113): TEAD1, KCNRG, PNRC2, MOB2, HOPX, CHD4, LRRC32, MAP3K8, SEPTIN9, SLC6A6, LMTK1, RGS3, NUAK1, MPPED2, ENC1, CDR2, VANGL2, FMNL3, HSPA4, SPAG17, DST, HSP90AA1, UGT1A1, CALR, TKT, CCND2, SULT1A4, NSG1, ID1, TLCD4, MRTFB, F3, MYCN, OPLAH, JUNB, SLC25A22, SOX11, RNF31, KPNA3, IER2, SOX17, MMP13, ANP32E, AMOTL2, GMEB1, FAM43B, CMAS, MICAL3, BCAR1, ITGA5, EFCC1, TECR, TRIM25, PFN2, MSRB3, MCAM, CREB1, ASTE1, HSP90B1, NFKB2, PNN, EPHA2, NFE2L1, FOSL1, POLR2A, CDKN1B, FGD4, EGR1, MAGI1, CCN2, PLEKHG3, ILDR2, SERTAD2, DNAJA4, MIDN, DUSP5, PPP2R2D, LAMA3, DDIT4, COL6A2, CDCA4, LIPG, COL15A1, MPV17L, LIMD1, CENPF, DNAJB9, SLC37A3, BRD2, RBM15, ITGB3, PRAG1, TNIP2, METTL18, SOCS1, LIMS1, FOS, UBC, MTR, SACK1F, MTSS1, SPRY4, DNAJB1, ELF1, GPR146, DUSP8, LMCD1, ARRDC3, PHOSPHO1, ATP6V1E1, HSPA8, CH25H, AKAP17A

Column: Table2.xlsx-IPNV_24hr-Gene_name_human
Genes (611): RAB5A, SLC23A1, EDIL3, PRICKLE1, DUSP8, KLF13, TNS4, TMX1, SLC43A1, ETS2, LIPE, PARP11, SPTAN1, DIABLO, CRIP2, CFL2, CYLD, FOXP1, INHBA, TWIST2, PPM1A, HBEGF, UBE2N, MRC2, UBB, MEPCE, WASF3, TLE4, IFIT5, SETD5, FOXJ3, PRKCZ, MYO9B, ZNF395, ZYG11B, MYO1C, NR2F2, WLS, TTC31, MTMR11, PPP1CB, UTRN, TGFB3, CLEC14A, PSKH1, ENDOD1, SOWAHD, COL6A2, FDFT1, VPS37B, PLEKHA1, MAPRE2, SLC35E1, SOCS7, CCND2, TRIM6, DNAJA4, TKT, ADGRL3, TRIM66, PRAG1, SH3D19, COL8A2, LGALS3BP, HELZ2, EEIG1, IRF5, PLEKHA5, ZNF423, CDH6, NLGN3, FAM171B, WNT11, LPCAT2, GNPNAT1, DKK1, TAP2, PARG, HNRNPK, RBPMS, PSTPIP2, NT5DC2, ATG9A, ADARB1, EIF4G1, TAP1, LAMB2, KLF9, CHEK2, PHKG2, CBFB, ADAM12, FBLN1, DNAJC7, IKBKE, VIM, DTX1, STAT1, MOV10, HERC3, SH3GL3, RNF114, STOML2, UBE2D2, UBA1, CCDC71, CKAP5, VEGFC, GIT2, DUSP4, WNT7A, ELOC, PGAM5, GLUD1, ARHGEF40, FBXO44, ARF6, RASSF5, VSTM4, PLG, CAMKK2, NAV1, ITGA2, CAMSAP2, RHAG, ETV5, FILIP1, COL1A1, CFAP44, TOM1, INSYN2A, PRSS8, USP18, PARP14, LMO2, NOD1, MED1, SDF4, INTU, GTF2B, ARL13B, RNF213, CCL19, RIGI, TAPBPL, TLR7, C12orf43, ESYT1, DNMT1, MAP3K12, DHX58, METTL25, TRAK2, LZTS2, TRIM29, SESN3, ZBED4, THBS2, RBMS2, FMR1, PTGES3, SDC4, ENPP1, PSMB6, LRRC32, TWIST1, SOX4, LSS, SLC1A5, TRIM69, EPB41L2, TRIM21, ANKIB1, LMCD1, SIPA1L2, MMP14, SLC38A3, LGALS9, MEFV, SAMD9, S100A14, PLAC8, UCKL1, MAVS, IDH1, SCARB2, SUN1, LBH, SLC35D2, MICA, ADCY7, CHRNA5, COL6A1, BNIP3L, RUNX1, IRF7, GCNT4, PSMB9, ZCCHC8, GBP6, DHCR7, PTCHD3, SLC25A10, IFIT1, SOCS3, BANF1, LOXL1, SULT1A4, SOCS1, TCIRG1, PC, PDE3A, NCF1, IFITM5, MGAT5B, ADIPOR2, PCOLCE2, ANKS1B, SRSF3, CLCN2, DSG2, MYO1D, MAD2L1BP, TP53I13, PPP2R3A, BBX, CTTNBP2, USO1, C1QTNF5, SNRK, PHF6, RBCK1, GIMAP4, USP16, SYNGR2, CGAS, SPG7, THRA, COL5A2, CSRNP1, MYOZ1, RNF135, ERRFI1, TNIP2, DCK, ACACA, FOSL1, CSF2RB, CACNA2D2, FN1, FRMD4B, PLXNA1, ZCCHC2, ZNF526, MET, CXCL6, NEK7, SERPINE1, C3, MYC, ZNF385D, ARF1, CXCL2, NACA, FBXO31, SCAMP2, HDHD5, PHB2, CCR7, ZC3H7B, TMEM88, CEP131, NMI, JUND, TMEM150A, LSP1, ZMYND19, IFI44L, RTP4, CPXM1, TCF3, ITGA8, TRIM22, DENND4C, KIF26A, TUT4, MAGI2, GPR141, MAP3K4, STARD13, CD9, MTMR4, MINK1, UCK1, ARG2, ADAMTS2, PARP15, BTNL3, VRK3, METAP1, CMYA5, NDEL1, CAVIN2, PPHLN1, URGCP, IGFBP3, FASN, RFLNA, CD40, HMOX1, CHRNA7, SAT1, PRSS23, SEMA6D, IRF2, RFTN2, RCSD1, COL5A1, ACSL4, SLC6A8, TGFBR2, FAM13B, ACOT7, MPHOSPH10, TPD52, DCAF7, RDX, SLC12A7, ARHGEF10L, CXCR3, FAS, IER2, MAP3K11, CCDC80, CMPK2, SLC25A12, RCAN1, DUSP5, PIEZO2, ARHGEF7, TRIM16, TRIM7, BIN3, G6PD, DDR1, AFAP1L1, VEGFA, GCK, CDK7, NCOA4, TRIM25, PLIN2, P3H2, SACS, IL10RB, PALS1, TENT5A, DUSP6, KIAA1217, PIM1, IRF1, RDH12, PRKACA, DENND2B, IRF6, MUL1, ABHD3, MYH10, H3-3B, COQ8A, KCNQ2, CMTR1, ADAMTS3, AUTS2, ACLY, SYNPO2, SLC25A1, NPBWR2, OSR1, PXN, QPRT, SZRD1, ZC3H15, TDP2, SEPTIN2, SACK1D, CNGB1, AXIN2, SEMA3A, IFIH1, DLC1, NRP2, LAMB1, BTBD7, TNPO1, NNT, SEMA3C, GLI2, PRF1, WWTR1, KCMF1, ITGAL, ERMP1, TRAFD1, ZBTB16, SPRY4, F3, HLF, CAST, COL1A2, VGF, CRYBG1, EIF2AK2, TRIM60, FGL2, SMARCA5, MICAL2, TGM1, SCARF2, GADD45A, GGACT, RNF4, HIPK2, SVOP, FBXO39, MAFG, TNFRSF11B, TRIM65, TLR3, ST3GAL4, ATM, USP20, ASTE1, S1PR3, B3GALT2, EPSTI1, GBP3, AEBP1, WDFY4, ZFYVE21, PANK1, SAMD9L, EIF4E2, NLRP3, ZUP1, SLC25A53, TNFRSF11A, MCL1, PCDHGC5, VRK1, CYTH1, CMKLR2, NLRC5, JAK1, TUBGCP3, SEMA3B, NMNAT2, HBP1, PAPOLA, ADPRH, TRIM47, LRP2, TMED2, CBX4, SELENOK, DTNA, ZFP36L2, ARHGAP12, LGALS9C, NLRC3, KCTD12, AHSA1, CXCL11, DDX19B, NAMPT, SAMD4B, XAF1, KPNA2, YWHAE, PRODH, DAPK2, GPR173, SEMA7A, DUSP7, RSAD2, SH3BP4, TSPAN33, RBMS1, OPTN, CALCOCO2, ACTN1, UNC93B1, INKA1, ERN1, IL4I1, OGFR, B3GNT2, WT1, MAFK, RER1, SREBF1, ITM2C, ESAM, XCL2, IFI44, NT5C2, OTUD4, TDRD7, VDAC2, IL20RA, TGM2, CASP6, FUNDC1, SZT2, PTPN3, PRKX, PPP1R10, GIMAP7, ROCK2, MMP15, TSPAN14, CXCL9, KHNYN, JAG2, CABIN1, IL16, MX1, HSP90AA1, JUNB, TRIM27, ZFPM1, USP11, PLA2R1, PARP9, CLASP2, SLC25A22, SREBF2, PHC2, CYP1B1, PLEKHA6, GRAMD1B, EPHA3, GNA13, USP47, FRK, PBXIP1, NFKBIA, HSPA8, FST, ANO1, ETV6, GPR37, NINL, SLIT3, PARP10, PHLDA1, FILIP1L, NCOA7, SQLE, RGS3, PIK3R3, DNAJB1, SAXO6, NCKAP5, PTPN12, ZNFX1, ASAP3, PEX11A, ANLN, HERC6, RNF8, SUGT1, SH2B3, TENT4B, DTX3L, ACKR3, SLC25A25, RTP3, C3orf38, GALNT12, IRF4, RPP25L, TRIM39, APC, IFI27L1, GEMIN7, PARP12, SEMA4F, ZNF775, CH25H, IFITM3, ID1, CFLAR, GBP1, FRY, DTX3, TENT5C, DRAM1, USP14, CASP7, CORO1C, TRIM35, HDAC7, ANKS6, GIMAP2, IRF8, TIPARP, PDGFRB, ADAR, DUSP1, BRCA1
